Paper: PMC11287178
Source: Rummagene, which extracts columns of genes from supplementary tables. Genes are given as human symbols even where the study used another organism, and not in the table's order.

Column: mmc1.xlsx-TFBSResult-TF
Genes (399): AR, BACH1, BBX, BCL11B, BCL6, BCL6B, CBFB, CEBPA, CEBPB, CEBPD, CEBPE, CEBPG, CPEB1, CRX, CTCF, CTCFL, DMBX1, DMRT1, DUX4, DUXA, E2F1, E2F2, E2F6, EBF1, EBF3, EGR1, EGR2, EGR3, EGR4, EHF, ELF1, ELF2, ELF3, ELF4, ELF5, ELK1, ELK4, ESR1, ESR2, ESRRA, ESRRB, ETS1, ETV1, ETV5, ETV6, ETV7, FEV, FIGLA, FLII, FOXA1, FOXA2, FOXA3, FOXB1, FOXC1, FOXC2, FOXD2, FOXD3, FOXE1, FOXG1, FOXI1, FOXJ2, FOXJ3, FOXL1, FOXM1, FOXO1, FOXO3, FOXO4, FOXO6, FOXP1, FOXR1, FOXR2, GABPA, GFI1, GFI1B, GLI2, GLI3, GSC, GSC2, HAND2, HIC1, HOMEZ, HOXA13, HOXA9, HOXB13, HOXC13, HOXD8, HSF1, IKZF1, IRF1, IRF2, IRF3, IRX5, KLF1, KLF10, KLF11, KLF12, KLF13, KLF14, KLF15, KLF16, KLF17, KLF2, KLF3, KLF4, KLF5, KLF6, KLF7, KLF9, LEF1, LHX2, LIN28B, MAX, MAZ, MECOM, MEF2A, MEF2B, MEF2C, MEF2D, MEIS1, MEIS2, MEIS3, MEOX2, MESP1, MSC, MSGN1, MXI1, MYBL1, MYOD1, NEUROD1, NEUROG2, NFAT5, NFATC1, NFATC2, NFATC3, NFATC4, NFE2, NFE2L2, NKX2-8, NR1H4, NR2C1, NR2C2, NR2E1, NR2E3, NR2F1, NR4A1, NR4A2, NR5A1, NR5A2, NR6A1, NRF1, OSR1, OSR2, OTX1, OTX2, PATZ1, PAX4, PAX6, PBX1, PBX3, PHOX2B, PITX1, PITX2, PITX3, PKNOX1, POU1F1, POU2F1, POU2F2, POU2F3, POU3F1, POU3F2, POU3F3, POU3F4, POU4F1, POU4F2, POU4F3, POU5F1, POU5F1B, POU6F1, PPARD, PRDM1, PRDM4, PRDM6, PRDM9, RARA, RARB, RARG, RBPJ, REST, RFX1, RFX2, RFX3, RFX5, RHOXF1, RHOXF2, RORA, RORB, RORC, RREB1, RUNX1, RUNX2, RUNX3, RXRA, RXRB, RXRG, SALL4, SIX1, SIX2, SIX6, SMAD2, SMAD3, SMAD4, SNAI1, SNAI2, SNAI3, SOX10, SOX12, SOX15, SOX21, SOX4, SOX7, SOX8, SOX9, SP1, SP2, SP3, SP4, SP8, SP9, SPDEF, SPI1, SPIB, SREBF2, SRF, SRY, STAT1, STAT2, STAT3, STAT5A, STAT6, TBX2, TCF12, TCF3, TCF4, TCF7, TCFL5, TEAD1, TEAD2, TEAD4, TFAP2A, TFAP2B, TFAP2C, TGIF2, THAP11, THRA, THRB, TP63, TP73, VDR, XPA, ZBED2, ZBTB12, ZBTB14, ZBTB18, ZBTB20, ZBTB26, ZBTB32, ZBTB37, ZBTB6, ZBTB7A, ZFP1, ZFP14, ZFP82, ZIC3, ZIM2, ZKSCAN1, ZKSCAN3, ZNF10, ZNF121, ZNF135, ZNF143, ZNF16, ZNF175, ZNF181, ZNF182, ZNF189, ZNF197, ZNF200, ZNF212, ZNF214, ZNF22, ZNF225, ZNF235, ZNF25, ZNF257, ZNF260, ZNF263, ZNF266, ZNF273, ZNF274, ZNF28, ZNF280A, ZNF281, ZNF282, ZNF283, ZNF287, ZNF300, ZNF311, ZNF317, ZNF324, ZNF324B, ZNF329, ZNF331, ZNF334, ZNF341, ZNF345, ZNF35, ZNF354A, ZNF382, ZNF383, ZNF384, ZNF394, ZNF396, ZNF416, ZNF418, ZNF419, ZNF439, ZNF44, ZNF442, ZNF443, ZNF444, ZNF449, ZNF45, ZNF460, ZNF467, ZNF486, ZNF487, ZNF490, ZNF492, ZNF496, ZNF502, ZNF506, ZNF513, ZNF519, ZNF527, ZNF528, ZNF547, ZNF549, ZNF550, ZNF554, ZNF567, ZNF569, ZNF570, ZNF571, ZNF574, ZNF580, ZNF584, ZNF596, ZNF610, ZNF613, ZNF615, ZNF619, ZNF621, ZNF627, ZNF655, ZNF667, ZNF674, ZNF675, ZNF682, ZNF684, ZNF705G, ZNF707, ZNF713, ZNF749, ZNF75A, ZNF75D, ZNF76, ZNF766, ZNF768, ZNF770, ZNF774, ZNF780A, ZNF782, ZNF784, ZNF786, ZNF787, ZNF789, ZNF79, ZNF8, ZNF805, ZNF808, ZNF823, ZNF85, ZNF879, ZNF98, ZSCAN16, ZSCAN22, ZSCAN30, ZSCAN5A, ZSCAN5C
